Paper: PMC2970805
Gene lists read by software from the paper's tables and supplementary files (Rummagene). Names were converted to human gene symbols, whatever the organism studied; row order is not kept.

Column: 12307_2009_Article_31.nxml--Tissue_type_marker
Caption: MMP3 and MMP9 was observed in less than 5% of stromal and less than **2**  Proportion of subjects with positive stains for MMPs and TIMP3 by ethnicityNaStromal tissueMMP1malignantMMP3MMP9MMP12TIMP3Epithelial tissue
Genes (5): TIMP3, MMP9, MMP12, MMP1, MMP3
